Gene lists read by software from the paper's tables and supplementary files (Rummagene). Names were converted to human gene symbols, whatever the organism studied; row order is not kept.

Genes (225): AARSD1, ABCE1, ADISSP, ADNP, AHNAK, ALDOA, ALDOC, ARPC3, ARPC5, ATP5F1A, AURKAIP1, BCCIP, BLM, BTF3, CAST, CBX3, CBX5, CCDC50, CCDC88A, CCNT1, CCT3, CCT4, CCT6A, CD2AP, CDKN2AIP, CDV3, CDYL, CFL1, CGN, CHMP4B, CKAP2, CLINT1, CNN2, COPB2, CORO1C, CORO7, CRIP1, CSRP1, CZIB, DCTN2, DDX17, DDX42, DDX46, DDX5, DHX29, DNAJB1, DPYSL3, DYNC1H1, EIF2A, EIF3G, EIF4B, EIF4G1, EIF4G2, EIF4G3, ENO1, EPRS1, ESYT1, ETV3, EZR, FAM50A, FHL1, G3BP1, GAS2, GATAD2B, GIGYF2, GLYR1, GPATCH1, GPATCH4, GTF2I, H1-0, HADHA, HCFC1, HDLBP, HNRNPA0, HNRNPA2B1, HNRNPA3, HNRNPAB, HNRNPK, HNRNPL, HNRNPM, HSPB1, IFI16, IGF2BP3, IK, INTS1, INTS12, JPT1, KIF5B, KIFC1, KRT2, KRT9, LASP1, LEMD3, LIN54, LRIF1, LUZP1, MAP7D3, MATR3, MCRIP2, MED1, MEF2D, METTL1, MLLT6, MRPL35, MRPS7, MTDH, NAA50, NARS1, NBN, NDUFS7, NELFA, NELFE, NKRF, NOL6, NOL8, NONO, NR3C1, NUCLEOLIN, NUDC, NUFIP2, NUMA1, NUP153, NUP50, PA2G4, PABPC1, PABPC4, PAICS, PAK2, PCF11, PCMT1, PCNP, PDAP1, PDLIM1, PEBP1, PHF3, POLD3, PPIA, PPP1CC, PPP1R12A, PRCC, PRDX1, PRDX6, PRKAR2A, PRPF3, PRPF31, PRRC2C, PSMC5, PSPC1, RANBP1, RASSF5, RBM25, RBMX, RCSD1, RFX7, RP9, RPA1, RPL15, RPL34, RPL36AL, RPL37, RTF2, RUBCN, RUVBL1, S100A11, SAMHD1, SART1, SART3, SDE2, SEPTIN2, SEPTIN7, SEPTIN9, SF1, SF3A2, SF3B2, SF3B6, SFPQ, SH3KBP1, SMC2, SMCHD1, SNRPA1, SNW1, SNX18, SP140L, SPATA31F1, SRRT, SSB, STAU2, STEEP1, STMN1, STX5, SUB1, SUGP2, TAF9, TAGLN2, TARDBP, TCERG1, TES, THEMIS, THEMIS2, THRAP3, TLN1, TMPO, TMSB4X, TPX2, TRIR, TSPYL5, TTF2, TWF2, TXLNG, U2AF2, U2SURP, UBE2M, UBN1, UBN2, UCHL1, USP16, VBP1, WBP11, XRN1, YTHDC2, YTHDF2, ZC3H11A, ZC3H15, ZC3HAV1, ZFR
Column: 41420_2019_231_MOESM1_ESM.xlsx-BioID-Unnamed_2
Caption: including 131 proteins that were retrieved uniquely from cells expressing BioID2-UCHL1C220S (Table 1; Table **1S**)  Table 1S

Genes (15): ABCE1, DHX29, EIF2A, EIF2S3, EIF3B, EIF3G, EIF3H, EIF4A1, EIF4B, EIF4G1, EIF4G2, EIF4G3, EIF5A, PABPC1, PABPC4
Column: 41420_2019_Article_231.nxml--Gene_names
Caption: Notably, the eIF**4**  Relative association of translation initiation factors with BioID2-UCHL1WT and BioID2-UCHL1C220SEIF4A1PABPC4EIF2S3PABPC1EIF3BEIF4G3EIF4G2EIF4G1EIF3GEIF5AEIF3HEIF4BABCE1DHX29EIF2A

Genes (45): ALDOA, APOL2, ARFGAP2, BCCIP, BUB3, CACYBP, CCDC124, CCT3, CDYL, CORO7, CSE1L, CWF19L1, DHFR, DNAJC7, EIF4A1, ELAVL1, FBL, FER, G6PD, HNRNPK, HNRNPM, HNRNPR, IGF2BP3, MCM4, MRPL27, MTMR12, NACA, NKRF, NOL6, NSUN2, PABPC1, PABPC4, PRRC2A, PSMC1, RBM14, RNASEH2B, RPAP3, SRP14, SRP54, TRAPPC5, TRIM28, TXNL1, UBTF, YTHDF1, ZNF281
Column: 41420_2019_231_MOESM2_ESM.xlsx-Sheet1-Unnamed_2
Caption: were enriched at least three-fold in the wild-type experiments over the C220 mutant (Table **2S**)  Table 2S

Paper: PMC6904616
